Paper: PMC6077245
Gene lists read by software from the paper's tables and supplementary files (Rummagene). Names were converted to human gene symbols, whatever the organism studied; row order is not kept.

Column: Table_12.XLSX-Supplementary_Table_12b-Unnamed_3
Caption: Supplementary Table **S12a**  The protein-coding genes within 10 and 100 k upstream and downstream of an lncRNA. (a) The protein-coding genes within 10 and 100 k upstream and downstream of lncRNAs. (b) The prediction of lncRNA- mRNA pairs by both cis and trans. (c) The expression patterns for differentially expressed lncRNA and their differentially expressed neighboring genes  Click here for additional data file
Genes (830): FADS2, IL4I1, CD320, ADCY4, SF3B5, TBX21, ZNF566, EVL, TLE4, DIPK1B, MTMR7, PLD4, SCN1B, NXN, GRK4, XIRP1, RNF34, DYNLT5, INAVA, IRF2BPL, TRIM68, HMGXB3, RPS25, CCDC3, CDC25A, ZNF35, SNX15, KIF21B, UBE2F, EIF2B5, FAM167B, PC, OR9Q2, PSEN1, CD74, CAPS, NCOA3, ZNF398, TBX15, PPP1R37, F2RL2, MMAA, NAA40, CNOT11, CREG1, CERS4, VAMP1, SLC25A1, EGR1, TSC22D2, CRTAC1, ACTL6A, AMPH, ABHD1, SPCS1, PHKG2, IRS1, SCML4, HFE, ZFAND2B, TMEM171, MMS19, CXCL8, TLR3, FRY, SFMBT2, GPR68, CHI3L1, RPS23, SAYSD1, ELAPOR1, PCYOX1, DPY19L1, TOMM22, FASTKD4, DIO2, SLC35G2, ITGA8, CDH4, SLMAP, PAGR1, HEPACAM2, RNF207, OSBPL6, LRRC3B, KLHL15, TTC6, CHRM3, FXR2, PNOC, MGRN1, EXT1, EBF3, PPA1, PDGFRL, ACOT7, ELF4, SCAP, CCDC117, EGLN2, SDHB, WIPF2, TP53BP1, SUSD3, NRIP2, TBXA2R, CAMK2G, CCT6B, ZEB1, NAGA, FBXL15, H1-4, ARPC4, DCAF1, FTSJ3, MAPRE3, GSDMC, H1-2, WDR13, MRS2, ACP5, MPO, RPS6KA4, CDC25C, FABP3, MKNK2, ZSWIM1, SEC14L4, CLDN4, CHAMP1, NAXE, DMGDH, MYF6, MFGE8, TNFRSF11B, POMP, RGS9, BMS1, SLC22A23, NOP2, LSP1, ANKRD13A, CHST10, SLC66A1, SYAP1, MTFR2, CDON, CLDN9, PIK3C2B, KATNA1, HOXB5, NSUN6, LRRC69, SERTAD2, AARS2, SV2C, PDE4B, PTPRQ, FILIP1L, SACK1F, PTPRC, B3GAT3, WDR24, CTNNA3, USP25, BRAP, KCNMA1, MINDY4, GTF2I, DCAF5, UQCC1, ADARB2, PPFIBP2, PADI2, PRODH, PRR12, FPGS, POLR2G, MYBPH, GPR153, TMEM94, PPP1R12C, EML4, OR5AU1, TAOK2, PDHB, UAP1, SNUPN, PLEKHG6, STXBP6, OR10V1, FBLN1, NIP7, ZNF705A, OR10AD1, PSPC1, LSM3, PLEKHS1, SOCS5, HPSE, PLAC8, PARVB, IQCH, DAB1, FAM120C, ATP12A, ASPN, WNT5A, APOD, PAPSS1, INTU, HILPDA, HEXIM1, NPEPPS, FLT3LG, CYB5R3, NRARP, CYBA, PEX11G, PHF21B, ELOF1, CES3, PLCXD2, TIMP1, IQCF5, TFF3, MAMLD1, PHF6, BPHL, LENG8, RGS2, PTGDR2, RAD51B, ZNHIT2, ALG3, CRYGC, CARD19, ZNF200, IRF7, RPS19BP1, RBBP8NL, NAIP, MATK, PRDX6, FZD5, NXPH4, GALR3, TOMM34, CDK5RAP1, SMC1A, ICMT, MORC2, NAAA, VASH1, CHIC2, ILKAP, HDGFL3, ACER3, GTF2H4, MVP, PRUNE2, TCTN3, RAPGEFL1, TMEM51, SUSD2, MAPK9, ZFR2, SPC25, OR51D1, KIAA0319, TEX11, STK35, KIAA0232, GRAMD2B, PRKN, HOXD4, GLP1R, SYT7, PRSS53, CGREF1, SQOR, ECPAS, ZNF770, B4GALNT1, ACOT9, AKAP5, IL17C, ZNF704, ADCY9, TMEM132A, SLC16A12, ATP1B4, UAP1L1, TMEM106A, ADPRH, MRPS31, CFAP20DC, CD80, H2BC21, FKBP9, SPRR3, NSD3, KCNJ15, LRRC75A, RNFT1, DDX23, UBALD2, STIMATE, PDE4DIP, BABAM2, ESYT2, TULP3, IFI30, BCL2L15, TEP1, OMD, MIS18BP1, SEMA3C, P2RX7, TMEM164, RUNDC3B, IRF9, ABHD16A, SACM1L, HSDL2, DBF4B, PREB, THOC1, SSTR1, APOBEC3A, HOXC5, SDAD1, ANGPTL2, CLIP4, YIPF7, KLRC1, KCNK7, PPARG, OSGEP, LGR6, NACAD, TMCC3, CRYGD, RGS1, PDCD6IP, NUMB, NTRK2, LSM2, ICE2, ANAPC10, SERPINB10, ZMYM5, ADORA3, NTF4, UNC5B, IL17REL, CWH43, WDR91, DUSP8, ATF6B, STX17, BCAS1, TPST2, CACNB3, PCDH10, TSPAN16, OTUD7A, BPNT1, FMNL1, HSD17B1, SLC25A35, RNF40, NONO, LPCAT3, AZIN1, NMNAT1, YPEL2, TIRAP, DNAJC25, TMEM200C, DHX57, PLA1A, TNFAIP2, SLC1A1, BUB1B, RPL13A, EIF4G1, KCNF1, HCFC2, GDA, MLLT11, CA12, PTPN2, SH3GL2, AK1, ZNF8, FBXW4, CSE1L, HNRNPDL, NRAP, ASB8, SUDS3, ARHGEF37, SLC8A1, RCE1, CFAP54, LRRC8B, RTCB, GSTT1, BICDL2, AK6, BRD3, HSP90B1, SCRG1, SYNPO2L, NT5M, PPP4R4, ABCG1, SYNE3, JAG2, ZNF329, THAP12, VGLL4, HMCES, GALK1, FBXO44, PLOD1, WRAP53, FBL, IFT27, PAK4, SLC12A2, CBX7, FLRT1, PKM, ZFP57, AVL9, SCARF2, JAK1, CLCF1, ZC3H12C, TP53, RORA, HPX, RNASE10, GABPB2, ADAMTS9, UGP2, PRR15, RASSF4, HNRNPF, ZNF503, PRIM1, TH, DYNLT4, SLC7A4, FAM20A, MGLL, CDK7, IQGAP3, TJP3, KIF13B, PIK3R6, GPR137, N4BP2L1, USE1, HSD11B1L, AMZ1, ZFAND2A, FILIP1, STX11, SIX5, DPEP3, EFEMP1, PSMB10, ECM2, RPH3AL, PCYOX1L, BIN2, MAP2K1, PKDCC, DHRS1, MC1R, SHANK2, SIAE, MRPS7, MIB2, CLINT1, GPNMB, TIAM2, PTS, PDIA4, ABCA9, LENG1, IWS1, SULT1E1, ARG2, ST6GALNAC2, PDE3A, VLDLR, EGFL7, USP53, PPP1R15B, RTL1, RAD52, AP2B1, HNRNPR, STYK1, GJB2, ITM2B, MED11, HES7, MCRS1, RAB44, EFHB, UBXN1, DAP, EMID1, XBP1, MN1, KNTC1, THNSL1, FLACC1, ENPP2, CUL4B, RAD54L, CD7, P2RX6, ST6GALNAC5, AGO3, FHL5, VPS4A, ZNF3, TUBG1, ENTPD1, MAGI3, IL33, SIRAL1, IER2, RBM20, LRFN4, STAT1, ANKRD61, RPL23, SLC27A2, NDUFAF3, SLC9B2, SMN1, MACROH2A1, SLC5A6, PAPLN, RNF4, BTN1A1, SLC16A1, RNF157, SHANK1, SLC27A6, ABHD3, KCTD6, EPDR1, HSD11B2, NR0B1, PPP3R1, WBP1, KCNA6, FBLN2, PIK3C2G, ESRRA, PTPRM, FRS3, EIF5, OR10K2, USP46, TNFSF13, COLEC12, KLRC2, AQR, BCL2, GORASP1, SAR1A, PIGL, MRPL49, CLPB, SLC9B1, MPP7, CA5A, ABO, ARRB1, CROT, AQP1, PHB2, LMTK3, TGFBR1, CRTC2, ZWILCH, ADRB3, EML5, TBC1D30, LRRK1, USP5, GALE, AREG, C1QTNF7, SLC38A8, SECTM1, FAM3B, TRAF3IP3, TMCC1, SMPD1, HCN3, PDP2, TRIP6, ERAP2, CCDC184, IFI27L2, ANK1, CBLN3, ATP11A, CHADL, CNDP2, ZNF304, WASF3, RAPGEF5, GAPDH, COQ2, G0S2, CDT1, TPST1, RNF215, PLEKHM3, CCL24, TMEM39A, PLCXD3, AHNAK, CXXC5, CLEC10A, GCNT2, TMEM176B, ATP5F1C, MID2, APOBR, RANBP10, TOM1, CYB5B, MAP3K13, ZNF135, FADS6, CORO1A, TMEM176A, DENND4B, RANBP3, BTBD7, NCR3, DPYSL5, SYNE2, NLRP5, CNDP1, MAP7D1, TOMM40, POU2F2, CHST3, ZBTB42, RPS5, DUSP23, CAPN11, MICALL1, ECE2, CAPS2, SUN2, ARHGEF10, WTAP, UBE2J2, IRX6, CHDH, TDP1, ZNF394, GDF5, ADD1, GALM, RBM6, ORC4, PPP4R3B, BACC1, HRC, RNASEH2B, TAC3, TACC2, BCAR3, ZNF677, KLF6, CYB5R2, RRAD, CLCA1, GIPC1, MYPOP, TFDP1, APOM, PLD6, ZNF576, PPFIA3, ITIH5, PCDHGA8, LARP1, CFAP65, PLPP3, EPSTI1, WARS1, TUSC3, SIVA1, RNF14, PEMT, SMARCB1, SSU72, NFKBID, TARM1, ERBB3, CYTH3, MASP1, RFESD, TAPBPL, ATF7IP, FAM50A, GIPR, EHBP1L1, HSF5, POLR1H, SLC16A4, FCRL6, CPT2, ITPRID2, SF3B2, WFDC3, TUBD1, RAB27A, CLASP2, IL16, PLK3, PPP1R12A, LDHC, LPCAT4, MACROD2, PRKAR1A, BLOC1S2, THOC6, BHMT2, RPS29, FOXRED1, TMEM223, TNKS, SNTB2, SETD2, STRC, HMGN4, IL12RB1, SAMD8, CIT, RALA, TGFB2, TMEM255B, LHB, LRRC51, TSGA10, NCOR1, ACRBP, TBC1D16, SEC31A, UCK2, VDAC3, TXNDC15, ARPC3, PRDM2, TIMP2, ANKRD10, PTPN9, TRIM13, MSR1, WRNIP1, RPS11, DDAH1, CHD1, TADA2B, FAM3D, CUL9, OSTN, PARP2, GTF3C2, RBM15, PTMS, NFIB, USP18, TGFBR3, PNLDC1, PLEKHH1, TSPAN3, KBTBD2, VSTM4, CACTIN, SLAMF8, TJP2, GPR157, ZFP69, PIP4P1, TSEN34, ELFN2, TMEM270, RHBDD3, FAM222B, SPRED3, SGCB, DAZAP2, NCF4, FOXP3, GDPD5, ANAPC5, PRKG2, SMAD7, PNPLA1, KLK4, HEATR5A, SLX1A, FXN, TAF1D, HDAC2, CSF3, NECTIN2, CSDC2, KLK7, PLEKHA6, CCRL2, SLC1A4

Column: Table_12.XLSX-Supplementary_Table_12c-Unnamed_3
Genes (6): EIF4G1, CCDC184, ASB8, MFSD12, PRR15L, CROT

Column: Table_14.XLSX-Supplementary_Table_14-Unnamed_3
Caption: Supplementary Table **S14**  The integrate study for differential lncRNA-mRNA pairs  Click here for additional data file
Genes (33): PCK2, SLC38A1, CD34, YKT6, CNTFR, FOS, ABAT, PSAT1, COL6A3, SLC1A4, PDGFRA, EGFR, OSMR, SLIT2, AACS, ACADM, IGFBP5, CRYAB, YARS1, MSTN, EIF2S2, NHP2, PID1, DNAJA1, TIMM8B, IDH1, RPS4Y1, IGFBP2, FGB, HSPA1A, FKBP14, CAST, MAP2K6
